Source: Rummagene, which extracts columns of genes from supplementary tables. Genes are given as human symbols even where the study used another organism, and not in the table's order.

Genes (7): KRT1 KRT10 KRT3 KRT4 KRT5 KRT7 KRT9
Column: APS3-10-e11466-s001.xlsx-Appendix_S1-Unnamed_1
Caption: statistical analyses. The data used for the statistical analyses can be found in Appendix **S1**  Appendix S1. The data set for the cultivation experiment using three representatives of the genus Dryopteris. The theoretical number of pixels was calculated as the total number of pixels divided by the total spore number (usually 20) and multiplied by the number of spores of a given species. The standardized ratio refers to the real : theoretical ratio, standardized to a mean of 1 (monocultures excluded) using division by the mean value  Click here for additional data file

Paper: PMC9039791
